Paper: PMC6778432
Source: Rummagene, which extracts columns of genes from supplementary tables. Genes are given as human symbols even where the study used another organism, and not in the table's order.

Column: peerj-07-7819-s002.xlsx-Tabelle1-Genes
Caption: Raw data of proteome analysis using NanoLC-MS Analysis of 5 individual casts selected under microscopic observation by micromanipulation  Click here for additional data file
Genes (22): EEF1A2, PGK1, RNASE7, H2BC21, S100A7, IGL, H2BC5, H2BC15, H2BC9, H2BC18, H2BC3, H2BC1, EEF1A1, H2BC13, H2BC14, H2BC17, CTSB, H2BC26, IGLL5, NCCRP1, KPRP, RNASET2
